Paper: PMC7677403
Gene lists read by software from the paper's tables and supplementary files (Rummagene). Names were converted to human gene symbols, whatever the organism studied; row order is not kept.

Column: 41392_2020_Article_347.nxml--targets
Caption: acid-sensing immunity to enhance the effect of ICIs in cancer immunotherapy (summarized in Table **1**)  Nucleic acid sensor agonists in combination with immune checkpoint inhibitors (ICIs) in mouse modelsRIG-IMDA5TLR3TLR3/MDA5TLR7/8TLR7TLR9STING
Genes (6): RIGI, IFIH1, TLR9, STING1, TLR3, TLR7
